Paper: PMC9121553 (part 3 of 6)
Gene lists read by software from the paper's tables and supplementary files (Rummagene). Names were converted to human gene symbols, whatever the organism studied; row order is not kept.

Column: 12993_2022_191_MOESM1_ESM.xlsx-Sheet1-Unnamed_3
Caption: Genes whose expression pattern correlated with DCX, COMT, and FMR**1**  Additional file 1: Workbook S1. DCX, COMT, and FMR1 hippocampal gene correlates
Genes (1286): AADAT, AAR2, AATF, ABCF1, ACAT2, ACBD6, ACLY, ACTB, ACTG1, ACTR1A, ACTR5, ACVR1B, ACVR2A, ADNP, ADPRM, AFAP1, AFDN, AFG2B, AGO4, AKAP13, AKIRIN2, AKR1C1, AKT1, ALDH1L2, ALG9, ALKBH2, ALS2, AMER1, AMMECR1L, AMOTL2, ANKMY2, ANKRD10, ANKRD50, AP3M1, APAF1, APEX1, ARFGAP3, ARID1A, ARID1B, ARID2, ARIH2, ARL10, ARL4C, ARL4D, ARL9, ARMC6, ARMCX1, ARMCX5, ARMCX6, ARMH3, ASB8, ASGR1, ASXL1, ASXL3, ATAD2B, ATAT1, ATF7IP, ATRIP, AUTS2, B3GNT5, B4GALT3, B4GALT5, BACH2, BAG6, BBS9, BCL10, BCL11A, BCL11B, BCL7A, BCL9, BCLAF3, BCOR, BCORL1, BEND3, BEND5, BIVM, BLVRA, BRAP, BRD1, BRD3, BRD8, BRD9, BRME1, BRPF1, BTF3, BYSL, BZW2, C17orf100, C9orf72, CABLES2, CACFD1, CACNG4, CADM1, CALR3, CAMSAP1, CAPN7, CAPRIN1, CARHSP1, CASC3, CASK, CASP2, CAVIN4, CBLB, CBX1, CBX8, CCDC112, CCDC14, CCDC174, CCDC50, CCDC71L, CCDC90B, CCDC93, CCND2, CCNG2, CCNI, CCNJ, CCSER1, CCT3, CCT7, CCT8, CD101, CD276, CD2BP2, CDC42EP3, CDCA7, CDH2, CDIN1, CDK13, CDK19, CDKAL1, CDO1, CELF1, CELSR3, CENPF, CENPH, CENPV, CEP120, CEP170, CEP57, CEP78, CEP89, CERS6, CGGBP1, CHAMP1, CHCHD3, CHD8, CHMP7, CHTOP, CKAP5, CLASP1, CNOT1, CNOT10, CNOT2, CNOT6, CNOT8, CNPPD1, CNR1, COG3, COIL, COMMD2, COP1, CORO1C, COTL1, COX15, CPSF7, CRACD, CRAMP1, CRK, CRMP1, CSE1L, CSGALNACT2, CSK, CSNK1E, CSNK1G1, CSNK2A1, CSRNP2, CSRP2, CTCF, CTR9, CTTNBP2NL, CXCR4, CYP2R1, CYTH2, DAAM1, DACT1, DBN1, DBR1, DCAF1, DCAF15, DCAF16, DCAF5, DCAF7, DCC, DCHS1, DCLRE1B, DCP1A, DCTN2, DCTN4, DCX, DDAH2, DDX17, DDX19B, DDX21, DDX23, DDX39A, DDX39B, DDX47, DDX5, DDX6, DEDD, DERL1, DFFB, DGUOK, DHPS, DHX15, DHX29, DHX35, DHX38, DHX57, DHX8, DHX9, DIAPH1, DIDO1, DISP3, DLG5, DNAJC18, DNAJC9, DNMT1, DOCK7, DOK4, DONSON, DPEP1, DPP3, DPYSL2, DPYSL3, DPYSL5, DRAXIN, DROSHA, DTD1, DTX4, DUSP12, DYM, DYNC1I2, DYNLT1, DYRK1A, DYRK2, EDC3, EDC4, EDRF1, EEF1A1, EEF1G, EEF2, EFNB2, EFTUD2, EHD1, EHMT1, EHMT2, EIF2AK3, EIF2B1, EIF2S3, EIF2S3B, EIF3D, EIF3F, EIF3H, EIF3L, EIF4A1, EIF4B, EIF4E2, EIF4EBP1, EIF4EBP2, EIF4G2, ELF2, ELOA, ELP1, ELP2, EML1, EMSY, ENOX1, ENTR1, EOMES, EPC1, EPC2, EPHA3, EPHB1, EPHB2, EPM2AIP1, EPRS1, ERCC4, ERCC5, ESS2, EVC, EXO5, EXOC2, EXOC4, EXOSC10, EXOSC2, EXT2, EZH2, F2R, FAAP24, FAM107B, FAM110A, FAM110B, FAM117B, FAM131B, FAM161A, FAM161B, FAM171A2, FAM32A, FAM76B, FAM89B, FANCE, FANCG, FAT4, FBL, FBN3, FBXO30, FBXO38, FBXW8, FDXACB1, FER, FGD1, FGFBP3, FLVCR1, FNBP1L, FOXG1, FOXJ2, FOXN4, FRMD3, FRMD4A, FRMD4B, FTSJ1, FTSJ3, FUBP1, FUS, FUT4, FXR2, FZD7, G6PD, GART, GAS2L3, GATAD2B, GCNT2, GDAP1L1, GEMIN4, GEMIN5, GFOD2, GFPT1, GID8, GJC1, GLE1, GLRA2, GMEB1, GMIP, GNAI3, GNB1, GNE, GNG2, GPAT4, GPATCH1, GPC2, GPN1, GPR161, GPR173, GPSM1, GRIP1, GRM2, GRPEL2, GSE1, GSPT1, GSTA4, GTF2IRD1, GTF3C2, GTF3C4, GTPBP1, HARS2, HAS3, HAUS3, HCN3, HDAC2, HDIP1, HDX, HEATR5B, HECTD3, HMG20A, HMGB3, HMGN4, HMGXB4, HNRNPA0, HNRNPAB, HNRNPDL, HNRNPH1, HNRNPR, HNRNPUL1, HP1BP3, HSDL1, HSF2, HUNK, IDH1, IER5, IFT52, IGBP1, IGDCC3, IGFBPL1, IGLON5, IGSF3, IGSF9, IL17RD, ILF2, ILF3, ILKAP, INA, ING4, INSM1, INTS10, INTS12, INTS15, INTS4, INTS7, INTS9, IP6K2, IQGAP2, IREB2, IRF2BPL, IRGQ, ISLR2, IVNS1ABP, JMJD6, JPT1, JRK, JUP, KANSL1, KANSL2, KANSL3, KARS1, KAT6A, KAT6B, KBTBD2, KBTBD4, KCNH8, KCNRG, KCTD15, KCTD7, KDM1A, KDM2B, KDM4A, KDM4B, KDM5B, KDM6B, KHDC4, KHDRBS1, KIAA0408, KIAA1328, KIAA1549, KIDINS220, KIF26A, KLF11, KLF12, KLF7, KLF8, KLHL23, KLHL25, KLHL35, KLHL7, KLHL9, KMT2E, KMT5B, KRABD4, L3MBTL3, LASP1, LATS1, LBH, LCMT2, LCTL, LDAF1, LDB1, LEMD1, LEO1, LIG1, LINS1, LIPG, LMAN2L, LMBR1L, LMNB1, LONRF1, LPAR2, LPCAT1, LRCH1, LRCH2, LRIG2, LRP8, LRRC20, LRRC28, LRRC3, LRRC47, LRRC49, LRRC55, LSM14B, LSS, LYSMD1, LZIC, MACO1, MACROH2A2, MAD2L2, MAGED2, MAP4K5, MAPK6, MAPK7, MAPK8, MAPRE1, MARCKS, MARCKSL1, MARK1, MARK3, MB21D2, MBTD1, MCM6, MCM7, MCMBP, MCPH1, MEAK7, MED1, MED17, MED19, MED26, MED30, MEIS2, MEN1, METAP2, METTL2A, MEX3A, MEX3B, MEX3C, MFAP3, MICAL1, MIDN, MIOS, MKRN1, MLH3, MLLT11, MLLT3, MMAA, MMP11, MMP15, MN1, MORC2, MPP3, MPZL1, MRPS16, MSANTD2, MSANTD3, MSL1, MSL2, MTA2, MTCL3, MTHFD1L, MTMR3, MTMR4, MTRFR, MTSS1, MYCN, N4BP1, N4BP2, NAA40, NACA2, NARS2, NBAS, NBPF1, NCAM1, NCBP1, NCBP2, NCBP3, NCK2, NCKAP5, NCOA3, NCOA5, NEDD4L, NEK1, NEO1, NETO2, NEUROD2, NEXMIF, NFIA, NFIB, NFIL3, NFIX, NFRKB, NFX1, NFXL1, NFYA, NFYC, NGFR, NHLH1, NKAIN1, NKAPD1, NKIRAS2, NLN, NME6, NMT2, NNAT, NOA1, NOL11, NONO, NOP2, NOP9, NREP, NRF1, NSD2, NSD3, NSFL1C, NSG1, NT5C2, NT5DC2, NTAQ1, NUDT10, NUDT11, NUP153, NUP155, NUP160, NUP188, NUP205, NUP62, NUP85, NUP88, NUP93, NUSAP1, NVL, OBI1, OCIAD2, ODC1, OGFOD1, OGT, OPHN1, OSBPL11, OSGEPL1, OXSR1, PA2G4, PABPC1, PABPC3, PAFAH1B3, PAG1, PAK2, PAK5, PALB2, PANX1, PAPOLG, PARP16, PATZ1, PAXIP1, PBRM1, PBX1, PCBP2, PCDHB12, PCDHB14, PCDHB2, PCDHB8, PCDHB9, PCF11, PCGF2, PCGF3, PCMTD2, PCNX4, PDCD11, PDCL, PDE7A, PDE9A, PDIK1L, PGBD1, PGBD3, PGD, PHC1, PHF13, PHF2, PHF20, PHF21A, PHF21B, PIK3C2B, PIK3R3, PJA1, PKNOX1, PLEKHG2, PLPP5, PLPP6, PLXNA2, PNPLA3, POC5, POGK, POGZ, POLB, POLG2, POLR1A, POLR1B, POLR1E, POLR2B, POLR2D, POLR3A, POLR3B, POLR3C, POLR3D, POP1, PPIP5K2, PPM1G, PPP1R18, PPP2R3A, PPP2R5E, PPP4R1, PPRC1, PRAG1, PRCC, PRDM10, PRKAB2, PRKAR2A, PRKX, PRMT1, PRMT7, PROKR2, PRPF6, PRPSAP2, PRR14L, PRR19, PRR3, PRRC1, PRUNE1, PSMB7, PSMC1, PSMD11, PSMD13, PSMD3, PSME3IP1, PSMG4, PSPC1, PTBP2, PTOV1, PTPN9, PTPRS, PTX3, PUS7L, PWP1, PXYLP1, PYGO1, QRICH1, R3HCC1L, RAB2B, RAB33A, RAB35, RACK1, RAD1, RAD18, RAE1, RAF1, RALGAPA2, RALGPS1, RARS2, RASA1, RBFA, RBFOX2, RBM12, RBM14-RBM4, RBM15B, RBM3, RBM4, RBM45, RBM4B, RBM8A, RBMX, RBMXL1, RC3H2, RCBTB2, RCOR1, REC8, REEP1, REPS1, RESF1, REV1, REXO4, RFC2, RFX7, RHNO1, RINT1, RIOK1, RIOX1, RNASEH2A, RNF122, RNF144A, RNF145, RNF19B, RNF20, RNF24, RNF34, RNF38, RNF40, RNGTT, RPIA, RPL10, RPL22, RPL37, RPL4, RPL5, RPRD2, RPS11, RPS4X, RPS8, RPUSD4, RRM1, RRN3, RRP1B, RSPRY1, RTF1, RTL6, RUFY2, RUNX1T1, RUSC1, RUVBL1, SAAL1, SAFB, SAP130, SART3, SAYSD1, SBK1, SCAF8, SCAND3, SCML2, SCRT2, SCUBE1, SDHAF2, SEC16A, SEC24C, SECISBP2, SEL1L3, SEMA3A, SEMA3C, SEMA4C, SENP1, SENP3, SENP7, SEPTIN11, SESTD1, SETBP1, SETDB1, SEZ6, SF1, SF3A2, SF3B3, SF3B4, SFMBT1, SFPQ, SGF29, SH3PXD2B, SHB, SHF, SIAH1, SIMC1, SIN3A, SIRT1, SLA, SLAIN2, SLC25A51, SLC37A3, SLC39A6, SLC44A5, SLC7A6, SLC7A6OS, SLCO5A1, SMAD1, SMAD2, SMAD4, SMARCA4, SMARCAD1, SMARCB1, SMARCD1, SMC3, SMG8, SMTNL1, SNCAIP, SNIP1, SNRPE, SNX12, SNX29, SNX7, SOWAHC, SOX11, SOX12, SOX4, SP4, SPATS2, SPECC1L, SPPL3, SPSB4, SQLE, SRC, SRGAP1, SRGAP2, SRP72, SRR, SRRM4, SRRM5, SS18L1, SSH2, SSRP1, ST6GAL2, ST7, ST8SIA2, ST8SIA4, STAG1, STAU1, STK38, STMN1, STRADA, STRIP1, STX2, STX6, SUFU, SUPT16H, SUPT20H, SUPV3L1, SVBP, SWT1, SYNRG, TAF1A, TAF2, TAF5L, TBC1D14, TBC1D31, TBCCD1, TBP, TBR1, TCEANC, TCF19, TCF4, TCP1, TDG, TDRD3, TENT4A, TERF2, TEX10, TFAP2C, TGFBRAP1, TGS1, THBS1, THG1L, THRAP3, THUMPD3, TIA1, TIAM2, TIGD1, TIGD3, TIGD7, TINF2, TLK2, TMEM131L, TMEM169, TMEM213, TMEM81, TMSB15A, TMSB15B, TMTC4, TNKS, TNPO3, TOE1, TOP2A, TOP2B, TOP3A, TOP6BL, TOPBP1, TOPORS, TOX3, TP53I11, TPGS2, TRA2A, TRA2B, TRAFD1, TRIM13, TRIM16, TRIM24, TRIM26, TRIM27, TRIM28, TRIP13, TRIP4, TRNAU1AP, TRPC4AP, TSG101, TSPAN18, TSPAN2, TSR1, TSSK2, TSTD2, TTC27, TTC28, TTI1, TTI2, TTLL1, TTLL12, TUBA1A, TUBA1C, TUBB, TUBB2B, TUBB3, TUBGCP2, TUBGCP4, TUFT1, TUG1, TUT4, TXNRD1, U2AF2, U2SURP, UBA1, UBE2I, UBE2L6, UBFD1, UBIAD1, UBQLN4, UBR5, UBTD2, UBTF, UBXN2B, UBXN7, UGGT1, UHRF2, UIMC1, ULBP3, UQCC5, USF1, USP10, USP13, USP22, USP3, USP42, USP49, USPL1, UTP14A, UTP25, UTP4, UTP6, VANGL2, VARS1, VASH1, VASH2, VAT1, VAV2, VCAN, VCF1, VCP, VEZF1, VIPAS39, VMA12, VOPP1, VPS16, VPS37B, VPS37D, VPS72, WDCP, WDR20, WDR3, WDR33, WDR46, WDR48, WDR5, WDR70, WDR82, WNK3, WTAP, XKR7, XPO5, XPR1, XRCC5, XRN2, XXYLT1, YBX1, YPEL1, YTHDC1, YTHDF2, YWHAQ, ZBED4, ZBED5, ZBTB12, ZBTB14, ZBTB18, ZBTB2, ZBTB24, ZBTB34, ZBTB35, ZBTB49, ZBTB5, ZBTB6, ZBTB8A, ZBTB8B, ZC2HC1A, ZC3H6, ZC3HC1, ZC4H2, ZCCHC14, ZCCHC8, ZEB2, ZFAT, ZFP14, ZFP28, ZFP30, ZFP37, ZFP62, ZFP64, ZFP69, ZFP69B, ZFP82, ZFP90, ZFTA, ZFYVE1, ZIK1, ZKSCAN2, ZKSCAN3, ZKSCAN4, ZKSCAN5, ZKSCAN7, ZMIZ1, ZNF10, ZNF124, ZNF132, ZNF134, ZNF136, ZNF14, ZNF140, ZNF157, ZNF16, ZNF17, ZNF182, ZNF195, ZNF197, ZNF2, ZNF202, ZNF211, ZNF230, ZNF232, ZNF239, ZNF248, ZNF250, ZNF251, ZNF253, ZNF256, ZNF263, ZNF264, ZNF266, ZNF28, ZNF280C, ZNF280D, ZNF282, ZNF284, ZNF285, ZNF286A, ZNF292, ZNF3, ZNF30, ZNF300, ZNF304, ZNF311, ZNF317, ZNF319, ZNF320, ZNF333, ZNF334, ZNF33A, ZNF33B, ZNF34, ZNF345, ZNF346, ZNF35, ZNF350, ZNF354A, ZNF354B, ZNF354C, ZNF398, ZNF416, ZNF419, ZNF430, ZNF436, ZNF439, ZNF445, ZNF45, ZNF454, ZNF461, ZNF462, ZNF468, ZNF48, ZNF480, ZNF485, ZNF486, ZNF490, ZNF491, ZNF496, ZNF501, ZNF502, ZNF506, ZNF510, ZNF512, ZNF518B, ZNF525, ZNF526, ZNF527, ZNF530, ZNF532, ZNF543, ZNF548, ZNF549, ZNF550, ZNF551, ZNF555, ZNF558, ZNF559, ZNF561, ZNF562, ZNF568, ZNF573, ZNF574, ZNF578, ZNF583, ZNF586, ZNF589, ZNF599, ZNF605, ZNF606, ZNF607, ZNF608, ZNF609, ZNF611, ZNF616, ZNF620, ZNF623, ZNF624, ZNF627, ZNF630, ZNF639, ZNF641, ZNF669, ZNF670, ZNF671, ZNF674, ZNF677, ZNF682, ZNF689, ZNF697, ZNF699, ZNF7, ZNF700, ZNF704, ZNF709, ZNF71, ZNF711, ZNF714, ZNF737, ZNF74, ZNF746, ZNF749, ZNF75D, ZNF761, ZNF764, ZNF765, ZNF766, ZNF772, ZNF776, ZNF786, ZNF79, ZNF791, ZNF792, ZNF8, ZNF821, ZNF835, ZNF836, ZNF84, ZNF845, ZNF879, ZNF93, ZNRF1, ZPR1, ZRANB1, ZSCAN12, ZSCAN16, ZSCAN2, ZSCAN21, ZSCAN9, ZSWIM4, ZSWIM5, ZSWIM6, ZWILCH, ZXDA, ZXDB, ZXDC, ZZZ3

Column: 12993_2022_191_MOESM1_ESM.xlsx-Sheet2-Unnamed_1
Caption: Genes whose expression pattern correlated with DCX, COMT, and FMR**1**  Additional file 1: Workbook S1. DCX, COMT, and FMR1 hippocampal gene correlates
Genes (1299): ABCA7, ABCB1, ABCC12, ABCG2, ABCG5, ABO, ABTB1, ABTB3, ACOT11, ACOT6, ACOX2, ACSBG1, ACSL6, ACSM4, ACYP2, ADAD2, ADAMTS4, ADCY2, ADD3, ADGRA1, ADGRE5, ADGRF5, ADGRG7, ADH1B, ADIRF, ADORA2B, ADRA1B, ADRA1D, ADRB3, AFAP1L2, AGBL4, AGFG2, AGMAT, AHCYL1, AHCYL2, AHNAK, AIFM3, AK4, AKR7A3, AKTIP, ALAD, ALDH1A1, ALDH2, ALDH3A1, ALDH3B1, ALDH4A1, ALDH5A1, ALDH6A1, ALDOA, ALDOC, ALKBH6, ALOX15, ALOX5, AMPD3, ANGPT4, ANKRD29, ANKRD33B, ANKRD34C, ANKRD35, ANO3, ANXA11, ANXA4, ANXA6, ANXA7, AOPEP, APOD, APOL1, APOL2, APOL3, APOL5, APOL6, AQP1, AQP3, AQP6, ARC, ARHGAP10, ARHGAP26, ARHGAP6, ARHGEF37, ARL1, ARLN, ARRDC2, ARSG, ART3, ASIC4, ASPA, ASPDH, ASPNAT, ATF7IP2, ATP10A, ATP6V0A4, ATP6V1E1, ATPAF1, AVPI1, AZGP1, B2M, B3GNT7, B4GALNT2, B4GALT6, B4GAT1, BAIAP2, BANK1, BATF2, BBLN, BCAM, BCAP31, BCAS1, BCL2L2, BCL6, BCL7B, BCO1, BDH1, BDKRB1, BFSP1, BHLHE40, BHLHE41, BICDL2, BLNK, BMP8A, BMP8B, BSPRY, BST2, BTBD16, BTC, BTN3A3, C10orf90, C12orf60, C14orf180, C16orf46, C1QL1, C1QTNF1, C1QTNF5, C1QTNF7, C1QTNF9B, C1S, C1orf115, C2CD4A, C4orf36, C5AR2, C7, CA11, CA13, CA2, CA4, CA6, CA7, CABLES1, CABP1, CABP7, CACNA1F, CACNA1S, CALHM1, CALHM4, CALML3, CAMKMT, CAPN3, CAPS2, CARD11, CARD16, CARNS1, CASQ2, CAST, CATSPERT, CBR1, CBX6, CBX7, CCDC159, CCDC28A, CCDC68, CCDC69, CCDC85B, CCDC9B, CCL19, CCL26, CCM2, CCNI2, CCNP, CD163, CD163L1, CD200R1, CD209, CD22, CD244, CD302, CD33, CD3D, CD3E, CD4, CD5, CD52, CD59, CD7, CD74, CD8B2, CD9, CD99L2, CDC14B, CDC50B, CDH19, CDIP1, CDK18, CEBPA, CEBPB, CEBPZOS, CEMIP, CENPS, CENPS-CORT, CFB, CFHR3, CGNL1, CHAD, CHADL, CHCHD10, CHI3L1, CHI3L2, CHIC1, CHN1, CHRNA2, CHRNB3, CIB4, CIITA, CIT, CITED1, CKMT1A, CKMT2, CLCA4, CLDN1, CLDN10, CLDN11, CLDN16, CLDN9, CLEC2B, CLEC4G, CLEC9A, CLIC6, CLIP4, CLMB, CLMN, CLRN3, CLU, CMTM4, CMTM5, CMTM8, CMYA5, CNDP1, CNN1, CNP, CNTNAP1, COBLL1, COL14A1, COL17A1, COL23A1, COL4A3, COL5A3, COL8A2, COPRS, COPS7A, COPZ2, CORO6, CORT, COX14, COX4I2, COX5B, COX7A1, CP, CPEB1, CPLX1, CPLX3, CPM, CPNE9, CRACDL, CREB3L3, CRELD1, CREM, CRH, CRIPTO, CRIPTO3, CRY2, CSN2, CSRP1, CTBS, CTSA, CTSB, CTSD, CTSL, CTSO, CTSS, CTXND1, CX3CL1, CXCL10, CYB5R1, CYBRD1, CYGB, CYP17A1, CYP27A1, CYP2J2, CYP2S1, CYP46A1, CYP4F11, CYP4V2, CYS1, CYSTM1, DACT3, DAND5, DAPL1, DBNDD2, DBP, DDIT3, DDN, DDX53, DEFB1, DEMA1, DEPTOR, DES, DEXI, DGCR6, DGKB, DGKZ, DGLUCY, DIO2, DLC1, DMGDH, DMKN, DNAH17, DNAJC5G, DOCK10, DOK2, DOK7, DRAM1, DSC1, DTNA, DUSP3, DUSP6, DZIP1, EAF2, ECHS1, EDN3, EEIG1, EFCAB14, EFCC1, EFEMP1, EFR3A, EGR3, EGR4, EHD3, ELL2, ELOVL1, ELOVL7, EMB, EMC2, EMC7, EMCN, EML2, ENDOD1, ENDOU, ENPEP, ENPP2, ENPP5, ENPP6, EOGT, EPAS1, EPB41L2, EPB41L4B, EPDR1, EPHX1, EPHX2, EPHX4, EPM2A, ERBB3, ERICH2, ERMN, ERMP1, ESPNL, ESR1, ETFDH, ETNPPL, ETS2, ETV7, EVI2A, EVI2B, EVPL, EXOC1L, EXTL1, EYA4, F11, F13A1, FA2H, FABP4, FABP6, FADS6, FAM120A, FAM151A, FAM153A, FAM162A, FAM174A, FAM178B, FAM47E, FAM78A, FAXDC2, FBP1, FBP2, FBXL16, FBXO2, FBXO40, FBXW4, FCRL1, FCRL2, FERMT1, FFAR4, FGF1, FGL2, FHIT, FHL2, FHL5, FHOD1, FKBP2, FKBP8, FMN1, FMO2, FOLR1, FOXO4, FTCDNL1, FXYD3, GABARAPL1, GABRA4, GABRD, GAL, GAL3ST1, GALNT15, GALNT6, GBP1, GBP2, GBP3, GBP4, GCAT, GCC2, GCH1, GCLC, GCSAM, GFRA4, GGT5, GGTA1, GHITM, GHR, GIMAP2, GIMAP7, GJB1, GJB6, GJC2, GLB1L3, GLDN, GLP2R, GLRA1, GLUD1, GLUD2, GLUL, GM2A, GNA14, GNA15, GNG13, GNG7, GNPTG, GOLT1A, GP5, GPC5, GPER1, GPR143, GPR158, GPR3, GPR37L1, GPR62, GPRC5B, GPT, GRAMD2A, GRAMD2B, GRB7, GREB1, GRIA4, GRIN2C, GRPR, GSAP, GSDMA, GSDMC, GSG1L, GSN, GSTA3, GSTO1, GUK1, GYG1, GZMB, GZMH, H2AC6, H4C8, HABP4, HACD4, HADHB, HAP1, HAPLN2, HDAC11, HDDC2, HERPUD1, HEXIM1, HHATL, HIBADH, HIGD1A, HIGD1B, HIPK4, HLA-B, HLA-C, HLA-DMB, HLA-DPA1, HLA-DRA, HLA-E, HLA-F, HLF, HNF4A, HOXD1, HPN, HRC, HRCT1, HRH3, HS1BP3, HS3ST3B1, HSD17B3, HSD17B6, HSPB7, HTATIP2, HTR1F, HYAL1, IBSP, ICAM3, ICAM5, ICOSLG, IDH3A, IFI27, IFI6, IFIT1, IFIT2, IFIT3, IFITM1, IFITM10, IFITM2, IFITM3, IGFBP7, IGFN1, IGIP, IGLL5, IGSF23, IKZF3, IL12RB1, IL15RA, IL17D, IL18R1, IL1R1, IL1RAP, IL2RA, IL2RB, IL6ST, ILRUN, IMPG1, INAFM2, INKA2, INMT, INPP4B, INPP5A, IP6K3, IPCEF1, IQCK, IQSEC1, IRAG1, IRAG2, ISCU, ISG15, ISM1, ITGB7, ITK, ITM2B, ITM2C, ITPK1, ITPKA, ITSN2, JADE2, JAML, JCAD, JCHAIN, JDP2, JMJD8, JPH2, KANK1, KATNAL2, KAZALD1, KCNA1, KCNAB2, KCNG3, KCNH6, KCNJ1, KCNJ10, KCNJ12, KCNJ13, KCNJ4, KCNK1, KCNK13, KCNK15, KCNK17, KCNK4, KCNN4, KCNS3, KCTD17, KIAA0040, KIAA1217, KIAA1671, KIF1C, KISS1R, KL, KLF16, KLF9, KLK4, KLK5, KLK6, KLK7, KLKB1, KLRB1, KLRC3, KLRD1, KLRK1, KNG1, KREMEN2, KRT17, KRT5, KRT86, KY, KYNU, LAMP2, LAYN, LCN1, LCNL1, LDB3, LDHD, LDLRAP1, LGALS3BP, LGI2, LGI3, LGI4, LGR5, LHFPL1, LHFPL6, LHPP, LILRB5, LIMS2, LINGO3, LIPH, LMAN1L, LMBRD1, LMCD1, LMOD1, LMOD3, LMTK1, LOC441239, LONRF3, LPAR1, LPAR3, LRMDA, LRP11, LRPAP1, LRRC15, LRRC38, LRRC8C, LRRK1, LRTM1, LST1, LTBP2, LY6K, LY75, LY75-CD302, LY96, LYLDT1, LYNX1, LYPD5, LYRM9, LYVE1, LZTR1, M1AP, MAG, MAL, MAN1C1, MAP2K1, MAP3K5, MAP3K7CL, MAP7, MAPK3, MAPK4, MARCO, MB, MBNL2, MBP, MCHR1, MED29, MEGF11, MEIKIN, MERTK, MFAP3L, MFAP5, MFRP, MGLL, MGP, MKX, MLPH, MLXIPL, MMP3, MOBP, MOCS1, MOG, MR1, MRO, MRPL2, MRPL28, MRPL34, MS4A14, MS4A15, MS4A4A, MS4A6A, MSC, MSRB3, MT1A, MT1E, MT1F, MT1H, MT1M, MTLN, MTMR10, MVP, MX1, MXRA7, MYBPC1, MYH11, MYH13, MYH14, MYH7B, MYL3, MYL9, MYLK, MYLK4, MYO7A, MYOM1, MYPN, MYPOP, MYRF, MYRIP, NACC2, NCEH1, NDUFAF8, NDUFB5, NDUFS3, NDUFV3, NEBL, NECAB2, NECAB3, NEFH, NEIL2, NENF, NET1, NEU4, NFE2L1, NFKBIB, NHERF2, NINJ2, NIPAL2, NIPAL3, NIPAL4, NKG7, NKX3-1, NKX6-2, NMRK2, NPAS4, NPC2, NPHS1, NPL, NPPC, NPY2R, NQO1, NR0B1, NRAP, NT5E, NTPCR, NTRK1, NTSR2, NUDT16, NUDT22, NUDT7, NUPR2, NWD1, OAF, OAS1, OAS2, OAS3, OASL, OGDHL, OGFRL1, OMD, OPALIN, OPN4, OR2H2, OR7A5, OSBPL1A, OSCP1, OSTF1, OTOF, OTOGL, OTUB1, P2RX2, P2RX6, P2RX7, P2RY14, P2RY2, PACSIN1, PADI1, PADI2, PALM2AKAP2, PAMR1, PANX2, PAPLN, PAQR5, PAQR6, PAQR8, PARM1, PARP3, PARVB, PAX5, PAX7, PBXIP1, PCARE, PCBD1, PCCA, PCDH15, PCP4, PCP4L1, PDE4C, PDE7B, PDE8A, PDE8B, PDGFRA, PEAK1, PEBP1, PEBP4, PER3, PERP, PGAM1, PGR, PHACTR2, PHYHD1, PIGP, PIP4K2A, PITPNM3, PKD1L2, PKD2L1, PKIB, PKIG, PKP4, PLA1A, PLA2G4A, PLA2G4D, PLA2G5, PLAAT3, PLAAT4, PLCD3, PLCH2, PLD3, PLEKHA2, PLEKHB1, PLEKHF1, PLEKHH1, PLEKHH2, PLIN1, PLLP, PLP1, PLPP1, PLPP7, PLSCR4, PLXDC1, PLXNB3, PMP22, PNKD, PNMA6F, PNPLA5, POLD4, PON1, POU2AF1, PPARA, PPARD, PPIP5K1, PPL, PPM1H, PPP1R14A, PPP1R16B, PPP1R1B, PPP1R36, PPP1R3F, PPP2R5A, PPP4R4, PPP6R1, PRCD, PRDM5, PRELP, PRKCH, PRL, PROC, PRODH, PROS1, PRR13, PRR15, PRR15L, PRR18, PRR35, PRR4, PRRT3, PRRX1, PRSS3, PSG3, PTGS1, PTH1R, PTHLH, PTPA, PTPN3, PTPRC, PTPRH, PURA, PURB, PVALB, PYCR2, PYGM, RAB11FIP5, RAB17, RAB26, RAB37, RAB40B, RALB, RAMP1, RANBP3L, RANGRF, RAPGEF4, RAPGEF5, RASD2, RASGRP3, RASL11A, RASL12, RASSF3, RASSF4, RBMS3, RBP7, RDH12, RECK, REN, RENBP, REPS2, RERGL, RETSAT, RFPL2, RFX6, RGCC, RGL3, RGN, RGS14, RGS4, RGS5, RHBDD2, RHBDL1, RHEB, RHOQ, RIDA, RILP, RILPL2, RIN1, RINL, RNASE1, RNASEL, RNF128, RNF144B, RNF6, ROM1, RORA, ROS1, RP1, RPH3A, RPS19BP1, RPS6KA4, RRBP1, RSAD2, RSPO4, RTBDN, RTKN, RTL4, RTP4, RUNX2, RYR1, S100A1, S100A13, S100A16, S100A6, S100B, S1PR4, S1PR5, SAA2, SAMD4A, SAMD9, SASH1, SBDS, SBSN, SCG2, SCN1A, SCN1B, SCN2B, SCPEP1, SCT, SDC4, SDHA, SDR16C5, SDS, SEC14L2, SEC14L5, SEC14L6, SELENBP1, SELENOM, SELENOV, SELENOW, SEMA3B, SEMA3D, SEPTIN4, SEPTIN8, SERGEF, SERINC4, SERPINB1, SERPINF1, SERTAD1, SETD3, SFRP5, SFTPC, SFXN5, SGCA, SGCZ, SGK2, SGMS2, SGPP2, SH2D1B, SH2D5, SH3BGR, SH3D19, SH3TC2, SHANK3, SHBG, SHE, SHISA8, SHROOM1, SIAE, SIGLEC1, SIL1, SIRPA, SKAP1, SKAP2, SLC14A1, SLC17A9, SLC19A3, SLC1A2, SLC20A2, SLC22A25, SLC22A9, SLC24A4, SLC25A18, SLC25A19, SLC25A22, SLC25A23, SLC25A35, SLC25A45, SLC25A48, SLC26A9, SLC2A11, SLC2A13, SLC2A4, SLC31A2, SLC35D3, SLC35F3, SLC35G2, SLC38A11, SLC38A8, SLC39A12, SLC39A8, SLC45A4, SLC46A2, SLC46A3, SLC48A1, SLC5A11, SLC60A1, SLC6A2, SLC6A8, SLC9A1, SLC9A2, SLC9A5, SLCO1A2, SMIM10, SMIM10L2B, SMIM3, SMOC2, SMPDL3B, SNAPC5, SNCG, SNTA1, SNTB1, SNX3, SNX9, SOD3, SOHLH1, SOWAHA, SOX13, SP100, SP7, SPARCL1, SPATA1, SPDEF, SPINK2, SPOCK2, SPOCK3, SPR, SPX, SQOR, SRL, SRPK3, SRPRA, SSPN, ST6GALNAC2, ST6GALNAC6, ST8SIA6, STAC2, STAR, STAT6, STEAP2, STIM1, STIMATE-MUSTN1, STING1, STN1, STRIP2, SUPT20HL1, SUSD2, SUSD3, SUSD5, SYNE4, SYNGR4, SYNPO, SYNPO2, SYPL2, SYT12, SYT17, SYTL2, TAC3, TACC1, TACO1, TAF7L, TAFA4, TAGLN, TAMALIN, TANC1, TANGO2, TAPBP, TAPBPL, TECR, TEF, TESC, TESK2, TESPA1, TEX11, TF, TFE3, TFEB, TGFBR2, TGFBR3, TH, THBS4, THEM4, THY1, TIAM1, TIMP3, TINAGL1, TINCR, TIPE1, TJP2, TLCD4, TLR4, TMBIM1, TMC1, TMC6, TMEM125, TMEM141, TMEM143, TMEM144, TMEM178A, TMEM184B, TMEM205, TMEM229A, TMEM235, TMEM243, TMEM278, TMEM38A, TMEM42, TMEM61, TMEM63A, TMEM71, TMEM87B, TMPRSS3, TMT1A, TMT1B, TNFAIP6, TNFRSF14, TNFSF10, TNFSF12-TNFSF13, TNFSF13, TNFSF13B, TNNT1, TNS1, TNS3, TOLLIP, TOM1, TOMM34, TPCN1, TPD52L1, TPI1, TPK1, TPMT, TPRG1L, TPSAB1, TPST2, TRIM25, TRIM66, TRPA1, TRPM2, TRPV2, TRPV3, TRPV4, TSC22D4, TSPAN8, TSPYL2, TTC22, TTC7B, TTR, TUBA3D, TUBA4A, TUBA8, TUBG2, TXLNB, TYRO3, TYROBP, UAP1L1, UBE2E2, UBL4B, UBTD1, UGP2, UGT8, UNC13C, UNC80, UPP2, UROS, USP2, USP45, USP53, UTS2, VAMP1, VAMP3, VAMP8, VAV1, VAV3, VDAC1, VIPR1, VPREB3, VSX1, VWA1, VWA5A, VWA5B2, VWA7, VWC2L, WASF3, WASL, WFDC1, WIPF1, WIPI1, WNT10A, WNT6, WNT9B, XAF1, XYLT2, YPEL2, ZBP1, ZBTB7A, ZBTB7B, ZCCHC24, ZFP57, ZFYVE21, ZFYVE28, ZMAT3, ZNF365, ZNF385A, ZNF483, ZNF831
